Gene lists read by software from the paper's tables and supplementary files (Rummagene). Names were converted to human gene symbols, whatever the organism studied; row order is not kept.

Genes (11): RPS19 FAU RPS15 RPS27 RPS24 RPS26 RPS20 HTR1E RPS28 RPS29 RPS23
Column: DRT2023-8677521.pdf-4-S16

Paper: PMC10256438
